Paper: PMC6069705
Source: Rummagene, which extracts columns of genes from supplementary tables. Genes are given as human symbols even where the study used another organism, and not in the table's order.

Column: 40478_2018_574_MOESM3_ESM.xlsx-Sheet1-Target
Caption: 20um on a cryostat and stained as free floating sections using Netwell baskets (VWR Cat#29442–1**3**)  Table S2. List of antibodies used in the study. This table provides source information for each antibody, as well as the diltuion at which each antibody was used in the experiments. (XLSX 9 kb)
Genes (12): EWSR1, TAF15, U2AF2, RPL7, RPL11, PABPC1, TARDBP, HNRNPK, DDX6, DDX5, HNRNPA0, TAOK1
